Source: Rummagene, which extracts columns of genes from supplementary tables. Genes are given as human symbols even where the study used another organism, and not in the table's order.

Genes (2157): ZNF212 ILK SLC10A7 ALPK3 DDIT4 ERBB3 KIAA0408 AGAP3 MARCKSL1 ACTR3C LAPTM4B CAMK2N1 ZNF513 BAD SLC18B1 SMUG1 COX19 EMG1 RNF145 CCDC61 ITGAE TERF2 RABGGTA RIMS3 USP9X LIAT1 RAB3D FAM174C NAGS NHERF1 NDST1 MYO5C FHIP1A STX3 EDEM3 PTPRK NAE1 EIF1 SERPINI1 DAGLB TBL1XR1 DDB2 PTPRF PTRHD1 PHF23 THRAP3 NVL CDK5RAP3 ZC2HC1C REST HDDC3 GEMIN4 TUT1 UQCR11 TIPIN FANCC TESK1 TRMT44 CDKN2D RASL11B WIPI2 CDC42EP4 MMP11 SZRD1 EEFSEC SPATA3 MIS18A PLEKHS1 ADPRM TMED1 BHLHA9 SRRM3 CCT4 KCNE4 PMEPA1 EPHB3 PAXX BCKDHA ZNF500 MCIDAS SHOC2 BAZ2A PLEKHG5 ZNF839 GRB14 ARB2A PROCA1 EHF DOK4 TRAF5 TINCR C4orf46 TMEM52 MAP2K4 ARL6IP5 PRKD2 FAM53A ATG9A CARS1 G0S2 SAPCD2 MT1H TRAP1 CBX8 TSPAN17 FRS3 HM13 TRAPPC10 DAB2 PROCR AP1M2 PI4K2B ZNF789 TUBGCP2 KLF7 L3HYPDH C19orf12 WRNIP1 AGR3 RAB11FIP1 TBC1D24 CTNNAL1 MRTFA UBE2E1 B3GNT3 CALCOCO1 ATXN7L3 MAX JPT2 CDC42BPG SBNO2 BCAP31 DNAJC22 UPF2 PARP10 POLR1C PCMTD1 TG CRYL1 MTMR9 TADA2B DYNC1LI2 VOPP1 MAPK8IP3 RCC2 RAB36 HMGB2 TACC3 ALOX12B IQCK SLC26A9 TBX18 CSAD RNF122 IGF2BP3 RELB SLC25A22 DENND10 SDHC FGFR4 TRAPPC6B CRLF3 PCSK2 ABI1 AP3M1 VIPR1 PGRMC1 PPRC1 PRR5L DIS3L ZBED1 FAM81A CDCP2 SLC29A2 ZNF790 CD53 SERP1 MED24 FAM53B PUM2 DCPH1 SLC4A2 PSD4 ELP1 ARHGAP12 VASP CATIP SEMA6C FOXN3 KSR1 GRSF1 SRD5A3 CLUH SLC25A23 SWAP70 ECHS1 PSMD3 TARBP2 IRAG1 RASSF7 ODC1 TMBIM1 PLEKHM1 TMEM268 ITGB4 CRB3 RBPJ TMEM109 SLC67A1 HDAC2 THUMPD1 DHRS3 ZNF148 ARHGEF28 GAL3ST2 ZNF782 OPN3 XPO6 TSSK3 PDSS1 EHBP1L1 CCDC124 UAP1L1 TMEM62 VMA22 PDIA6 FYN SUPT4H1 TBL2 FOXRED2 HINT1 PHKG2 GDE1 DMBT1 RUNX2 RFXANK UBB MICAL2 B3GALT9 ANKRD13B TRAF2 RAB1B CCDC80 GFER FGF8 NDRG1 PLA2G12A SET ZHX1-C8orf76 HYAL1 CNOT6L RBM47 BIRC3 NTMT1 EEF1AKMT4-ECE2 ATN1 POLR1B CDCP1 RASSF4 COMTD1 COX7A2L RRAGC FBXW11 FBXL5 SCRT1 TXNRD2 VARS2 DACH1 ATP6V0C PPP1R14A SPINT2 UBQLN4 SLC3A2 TGFB3 TMF1 FHOD3 GDPD2 ERI1 CNN2 DDA1 GTPBP6 ARL1 ADGRF3 FBXL12 SH2D4A PNPO PLEKHG4 GNG8 NASP PAGR1 ARHGAP44 DOCK6 MEMO1 MAGI1 GPR157 SERPINF1 NUP214 FBXO28 SLC25A25 DBN1 PNRC2 HSD11B1L RGS14 PDHX KIAA1586 SAP30 PPP1R3E CACNA1D STYX MXI1 ADARB2 NOA1 NEMF FIBP TGIF2-RAB5IF CRELD1 CHRNB1 RTL8B HAPSTR1 ACADSB DLX1 OAS2 DUSP14 PLEKHA7 LACC1 TSPYL2 GRPEL1 FREY1 EPAS1 EOLA2 LASP1 C3orf85 NAA40 PDK2 DGAT1 KLHL24 DENND1C FXYD1 BRMS1L SGMS2 GEMIN6 POLM B4GALT3 TMEM184B DOLPP1 AP5B1 SPPL2B GALNT6 NELFA FAM193B USP18 PLCG2 REPIN1 ACTN4 HOXB3 MYO1D ZFAND2B CARD11 RNASET2 PPP1R26 BTG1 ING2 BCL9L TRMT112 ADAMTSL4 ANKRD17 BRD3 SETD1A ZNF488 UBE2V1 ERN1 KHK FAM193A MTIF2 SEC11C TLCD3A HYPK HTATSF1 PLCB3 VPS13C HARS2 DPP4 GAR1 TRIT1 KLHL30 GPX4 HDIP1 BBC3 ENSA SLC27A5 CASKIN1 SCUBE1 MAP3K1 NAA80 SLC26A6 NUP85 TNFAIP3 ALMS1 ARHGAP18 CREBBP CREBRF RBM15 LMNB1 LIN9 LDAF1 TRIM25 MACROD1 STAM2 RARG GRAMD1C FAM91A1 FOXP2 AARS2 BTF3L4 WBP1 ARRB2 SLC24A3 TDRD7 TSLIG3B PKN1 COX11 RHBDF2 PLEC CCNE1 UNC119 RABEPK INAVA FRAT1 G3BP2 ORMDL3 ANKRD16 TSSC4 SF3A2 IKBKG ZNF189 PSMD1 USP34 LZTS2 SLC44A1 HMOX2 SLC7A7 NR2C1 PLD1 PDXK CACNB1 LGALS3BP CLIC4 GMCL1 PHACTR2 RFK GPR137 EXPH5 ABHD11 DPCD FBXW8 TMEM132A KCNQ2 CD46 CTSV PPA1 BIK LTBR LRG1 PTCH2 ZNF821 SPESP1 ENTPD8 PPP1R27 BUB1B KCTD5 WDR41 PPP1R14B IP6K2 CARHSP1 MRPS34 PGM2 DAAM1 TARBP1 UCP3 CCHCR1 PDE4C ARMC1 SLC12A4 CORO7 PPP1R9B INTS1 DCLRE1C METTL21A TMEM129 BMPR1A ZNRF2 CYP4X1 ALG3 HOXC4 U2SURP USP32 SCAPER ZNF485 SOD1 ARSB HDHD3 NAT1 PRR15L AOX1 ATXN2L GET1 BSCL2 UTP25 KDM7A SLC35A3 DHX34 TP53I13 RNF103 TFAP4 MTHFD2 RHPN1 CLTA LCORL GINM1 CNTFR NPAS4 MIER1 PLS1 CBL LARP1 SNX8 FFAR4 ST3GAL5 ALG6 RPL26 CNOT6 GTF3C1 ERCC1 KMT5B ANKRD28 CISD1 TCF7L2 LEPROTL1 MNX1 TRIM14 H2AZ1 MICAL1 KIF20B DOK2 CYP2W1 PPP3CA QDPR AASDHPPT TLE4 CYP4V2 MEGF11 EML2 FAM20C RAB11FIP5 PIK3R2 RHBDF1 EZR TRIO SSC5D TSPO RBMS2 POLQ RNPEPL1 PJVK ZNF7 RILPL2 HIVEP2 MUC2 PACSIN3 ITGA3 LINS1 NEIL2 APLP1 RGS12 RAP1GDS1 ATXN7 CCDC14 SFXN1 DLG1 MYO1A PRR14 KCNJ11 UQCC4 VPS53 PIAS3 TENT5A IFRD1 DTHD1 HROB ZBED4 AP2B1 MLLT6 SLC49A3 NT5DC2 LRIG1 CDC42SE2 PSD ABLIM1 CEP120 ENTPD2 TMEM89 GNAI2 UBE2D1 ELOVL6 ZFTRAF1 MAMDC4 ZCCHC2 B3GNT5 GGT1 ARX CENPO NUMA1 PCID2 GEMIN5 CRTC1 NFIC DGLUCY TSEN54 KIFC3 INHBB MTMR11 LCOR PSAT1 CDC73 RIN2 SYNGR3 ENKD1 PNPLA6 ERRFI1 RASSF6 EVL CXCL16 WDTC1 XPOT A1CF SMARCD1 ZSCAN32 TMEM184A SEPTIN9 ZNF384 CAD PIP5K1A UBAP2 TM2D1 DLAT ZNF621 UBE2D3 BRD8 ABCF2 PCED1A TTLL12 LRBA MICALL1 ARMH3 HMGN1 SCX CDK19 PLPPR2 PCGF5 MON1A NCR3LG1 ENPP3 TRMT2B MRPL48 CDC42EP5 FHOD1 ZNF703 PDE6D TOR1B MEAK7 CDK10 FOXN4 TBC1D31 GEMIN2 MGRN1 PXK TAF3 RTN2 GABARAP USHBP1 EXOC2 STAT6 KLF13 SYPL1 NCOR2 CEP131 CTPS1 MYL5 IKZF5 TMEM92 TMEM141 PRPF4 DNAJC11 ST6GALNAC1 DDX3X BMF C21orf91 NFIL3 PLEKHA8 STK32C U2AF1L4 SLK SLC23A3 CCP110 ARSL C5orf15 MYL6B LPIN2 CDC20 GSPT1 FAM107B B4GALT6 MGAT4B ROM1 AGPS SLC5A10 LACTB2 GLMN SLC35D2 TTLL4 TP53BP2 RNASEH2C PIK3R4 MSMO1 ANO4 MAP3K13 TMOD3 NDUFA12 HIRIP3 MECOM DRC7 SLC6A17 POLR2H NUDT17 SURF1 MKNK2 DPM2 TUBD1 SMARCAL1 TST PLB1 POC1B-GALNT4 SPTB TBC1D15 MCTP2 HERC4 IFITM1 ZSCAN30 GAK SELENOT NOTCH4 NDUFB7 TRAF4 NUP54 CHST7 MAD2L2 STX1B SLC26A1 MFSD2A TMC8 TPK1 CERS5 ZFP62 AHCTF1 ATP6V0A1 SAR1B SACK1A DYNC2LI1 HSDL2 CFAP276 ASCL1 MAF1 PTHLH SORD SLC37A4 ADCY2 BOD1 EHD1 CEP152 GNPNAT1 SNX1 HUWE1 AP2M1 AIMP1 MRPS22 EOLA1 MXD4 BTBD2 TLK2 RARS1 SH2D3C ADAT2 CNGA1 TRIM11 RBM23 PA2G4 CAMTA2 NTHL1 TMA16 DDX27 ADI1 GBP4 COG2 PRKRIP1 NDUFS2 KCNQ1 GRK5 DNAAF1 GFPT1 EIF2B5 G3BP1 TASOR2 HCFC1R1 KMT2C SMYD3 COPS4 CCNO STAG1 CNGA4 ZNF668 H3-3B FARSB SHFL MAPK15 TBC1D10A CEP55 FOXD2 WLS ELF1 ARID4A DNAJC19 AARSD1 VCL SSB MEGF6 GMPR2 ADAM8 PRSS36 CHCHD3 SH3BP5L NSMF UTP3 CD69 KCTD12 ME1 MAGIX ZNF74 SH3GLB2 MAPK1IP1L CD244 FXYD3 ATG16L1 CHD3 C11orf91 RAB34 ZNF333 ENO2 FARP2 WDR13 KIAA0930 ARRDC1 PAXIP1 DTNB CLTB RSRC1 PPAT MMS19 MRPS33 PURB ZCCHC4 TRAPPC4 RARA PATZ1 COPA RNF141 AGGF1 MED14 CDC42BPA SMG1 SRFBP1 PER2 UBE2N RPLP2 LYPD2 AKAP13 SREBF1 ULK3 FAM168A HDAC4 SUSD6 CREBZF VPS37D RANBP10 BZW2 ACSM1 SECISBP2 LY6E GSDMD VWA3B CTSH RPL36 KPNB1 EPB41L3 TPRA1 PEA15 POLR2F ZFP1 PMM2 G6PC1 SCRN2 NSMCE4A ATOH8 AHDC1 FSTL1 SLC41A1 YAP1 DENND11 BRI3 NHSL3 ZNF557 SHARPIN DHTKD1 ZNF250 ADGRF4 EPHA2 MON2 NAPRT BET1L CHTF18 HEY2 VAV2 IL22RA1 EXT2 ISM1 DCTN6 ZSCAN9 COPG1 CFB NOL11 CATSPERZ CLCN3 ZNF319 APOD SLC39A14 PNKD EMD CELA2B CNOT8 CCBE1 POLN KRI1 DGKQ HEATR3 TSC22D1 ZNF14 KHNYN ZNF239 CPLANE2 SIGIRR SYNJ2BP-COX16 PC LACTB EPHX2 NEK6 SERF2 TTI2 IKZF4 ZNF155 PARP14 NFATC2 RPS23 SEMA3B RGS4 KDELR2 PRRG4 UTP18 PARL ADD1 SMC2 TIGD4 OLIG1 ARHGEF2 CPLANE1 PITRM1 ZNF768 CRELD2 PLIN2 SOCS1 OXSR1 HACD3 RPS6KA3 C3orf38 FAM3C MOCS2 RBFOX2 FOXF1 TUFT1 PARP16 GALK1 RAB33B BCL2L14 ZBTB49 LYSMD2 GIT2 FOLH1 NIBAN2 MADD KRT8 SLC39A13 TSC22D3 EMSY IKBKE OPA3 NME2 PKNOX1 ADCY3 ATP5MF-PTCD1 RSPH3 TACR2 ERF EXTL3 NPC1 BAG3 OLFML3 ZNF771 ADHFE1 PRRT2 H1-10 LRP11 DDX11 C8G KLHDC10 SLC35D1 TOM1 PIP5K1B LPAR1 TEX264 RBL2 PDZK1IP1 ZNF624 DCTPP1 FBF1 ACTB NR1H2 UBE2Z SOD2 TMEM154 DUSP7 TEX9 EARS2 POC1A MIDEAS DCUN1D4 GLRX2 CD2BP2 PDLIM5 NEDD1 KBTBD7 HPS6 TSPAN18 AK3 PTCH1 CYP4F11 PAQR4 SGSM2 DRG2 BRPF1 BUD31 FKBP15 HOXB5 LRRC27 MELK TIAL1 DGAT2 BRCA1 SGPP2 MARCHF5 FAM3B CARD19 RUFY3 UBALD1 CTNNB1 EIF3J PUF60 RELT RNF19B SORBS1 PDS5A TRIM37 B4GALT4 LARS2 MAZ WDR31 FAM133B DDB1 MAPKAPK3 TBC1D2 GABRE SCARF1 AVPI1 C10orf143 HDAC1 EFCC1 ZFAND6 RPL27A KIAA1671 TOX4 TMEM176B ADCY4 CTDSP1 INPP5A ZC3H12A HNRNPH3 MBTD1 IFI16 GIGYF1 POU2F2 BRD3OS OXLD1 FSAF1 MRTFB BPTF THEMIS2 EXOSC1 GET4 HINT3 SLC20A2 PKMYT1 CUEDC1 ZNF438 AXIN1 NIPA1 TNFRSF10B IRF2 ZBTB42 STX8 PPP2R5A RPS7 ALDH18A1 TMEM245 SERINC5 PRSS50 UGDH PLEKHG1 NTN5 POLR1A ANKHD1 GINS3 RPS26 AKAP19 TP53I3 NLGN2 SOS1 USP1 MBNL1 MRPL34 ANKS6 SLC39A7 FAF2 LRRC40 PIK3C2B CPSF6 C8orf76 ATP5IF1 INTS3 TCF12 PDPK1 LENG9 CEMIP2 RBMXL1 USP54 NFKB2 HSF1 ABCB6 CLCN5 NCBP3 SNAP47 ZNF136 SMURF1 GSR ZNF205 EGLN1 SP1 MYO1E RAB10 RAB37 ERCC4 TBL3 AHCYL2 FFAR1 NHLH2 FKBP8 TFPI LGR4 TONSL RPS29 RAB4B C1orf116 CD302 CNIH4 NUB1 SYBU ENPEP ANXA6 PID1 P2RX1 CDV3 RASGRP3 ADSL ULBP2 ACY1 TAPBP DNAI1 HEXB HEXD DEPDC4 LSM10 MRPL41 PISD CC2D2A IQSEC1 CPSF3 U2AF2 SNTG2 PSMA6 ANXA11 DRAM1 MAB21L3 TMEM33 NPIPB2 ARHGEF16 ENDOG EXOSC2 CCND1 POLR3G SLC12A8 CLEC16A ZNF367 TWNK TMEM250 EHMT1 MAST1 COL4A2 MLST8 CELF4 LAMB1 FCHO2 LARP1B ASPH MYL6 CIRBP TMEM258 SLC68A1 KAT2B UGGT1 GMPPB SPG11 DHODH TTC7A EIF3M HARBI1 MAP3K14 PRKCD LRIG3 TEC CSNK1E MATCAP1 INTS8 MCRS1 FNTB WWP2 MTMR10 HMBS LBX2 ANXA2 CTNNBIP1 ZNF641 DVL2 NDRG4 KIF5A AQR NIFK MINPP1 PPP1R2 WDR77 IQGAP1 PTGES3L PLCD3 SH2B1 INTS9 TRIM21 AP3B2 RPP30 TMPRSS3 GCNT4 KLHL8 LTBP3 SNX3 GCHFR INTS12 HOOK1 SLC7A6 RETREG3 PNPLA7 CCDC25 PRR13 SFR1 ANKRD11 NPRL3 SPNS3 EPHA1 IREB2 JMJD7 TPP1 RB1CC1 GPR85 PLCD1 ABCB11 ATL2 RORA IGFBP4 PBK FKBP3 NCOA4 STIP1 RIMBP2 RAB24 ARID3A DLX4 STUB1 IDUA PGAP2 TNK2 GGA1 EXOSC7 TMEM219 KAZN DPYD ZFPM2 ARMCX5-GPRASP2 INPP4B KCTD14 URGCP ZNF558 MAPK10 MCAT SEC31B QTGAL SLCO2B1 JAML CNNM2 AP3S1 ADD3 KRT16 ZNF33B ADAMTSL5 SMC4 WDR18 RCOR3 PDCD6IP RIOX1 SMC3 BTRC PARP12 NFE2L1 HSD11B2 LONRF2 NOCT MICU1 SMIM32 PALS1 MGAT5 C2orf15 NECAP2 RMC1 CDK1 RSAD1 CHPF2 KIF22 UBE2R2 MAP1LC3A HDAC7 TMEM150B KIAA0232 MFSD8 ACIN1 THEM6 GABRR2 TECR RABGAP1 UPF3A BCAS3 DMPK CGRRF1 RNF123 SEMA4G SGMS1 AAAS IL7 CRY2 PMVK MYOM3 SUCLG2 ZBTB2 BANP PSTK PHF1 PPP2CB KCNMA1 RIPK4 BIRC5 DNAAF3 SLC25A38 EPN3 MRPS14 PLEKHF2 CXCL3 NHERF2 POLD3 MEA1 NEDD4L BICDL2 P2RX3 NISCH SURF6 UBTF SAMD9L CAPRIN1 R3HDM4 ASPG PLOD3 NUF2 UBXN2A HRCT1 RNF44 ADAP1 EPHB4 TENT4B LTBP4 PRDM15 E2F8 TSN FBXO45 NOXO1 ABCA7 PHYHIPL ERMARD NDUFAB1 ZC3H7B JADE1 B3GNT8 CCDC85C TLR3 TAPBPL MEGF9 ZDHHC1 TRIM2 CDC37 CASP3 RHOG DENND1A SLC17A5 DAB2IP PPP1R3C GPAA1 NKIRAS2 ITGB5 DIAPH1 USP6NL BSG EFNA4 RBMS1 FGFBP3 AURKAIP1 IL15 ZFYVE27 BLM PI4KB MTMR7 RPN1 TPP2 SBF1 ZSCAN10 CABLES2 ZDHHC24 OAZ1 LMF1 CLPB ACER3 MTG1 IPO7 LARP6 BDKRB1 AP1G2 PPP1R15A SYNGR2 ATF5 ABRAXAS1 WDR73 DNMT3B F2RL1 SPATA24 ACAA1 SH2D6 LRRC58 PSME4 MYRF MCFD2 LCN12 GOLM1 NCBP1 MIER2 KIF20A RBP1 FANCI TIMM22 ECT2L FOXO3 ANXA9 AIRIM KLHL3 WNT5B SLC25A44 SAMD12 MROH6 PRMT3 TGIF1 TNFSF13 RECQL5 MAP4 MYC SLC31A1 CHCHD4 CAPN5 ADM2 SLC1A1 CCDC24 LLGL2 RINT1 BPNT1 NFYC ZC3HC1 GFM1 METTL2A MIOX MAP4K2 ARL14 ERLIN1 NEO1 CUL2 FAT1 SH3BP2 DENND5B METTL17 FGF14 ABLIM2 IL17B ITSN1 EIF5B TACC1 GINS4 TENT5C AP3S2 CNOT4 SPAAR DDX18 SLC33A2 CAMLG EEF2KMT C9orf152 EXTL2 LMNA FLT1 HTATIP2 OTULINL RAB14 CCNJL PIM1 ANTKMT NABP2 CANT1 TRIM69 CORO1C GATAD2B PTGES3 LCLAT1 TNIP2 ACSM3 PPM1G PPP4R2 RPL8 PHF10 ATL3 LEKR1 ANPEP AOPEP SEC31A ARFGAP2 DHRS1 PNCK GNA13 CMPK2 PRP4K NIPSNAP2 ANXA4 TKFC MPHOSPH10 PCBP2 MOV10 PLXNB1 COMMD5 USP21 NFKB1 NUPR1 GPRC5B APBB3 PGRMC2 ADAM10 RAPGEFL1 DDR1 AKAP17A LRRC14 ZNF383 CDC42SE1 CIAO3 HDAC3 MCEE MED11 AMOTL2 CSTA ZBTB38 FKBPL SNRPB HS1BP3 RAPGEF4 FABP5 TJP3 DNAJC6 CORO1A PCDHGA10 CAMK2G NSD3 MYORG CDKL1 SULT2B1 NR2F6 SSH2 SIT1 ST6GALNAC2 GPRC5A MYG1 ZNF20 MIA3 FOXA3 CCDC12 RRAS2 TMEM200B CBR4 BST2 MSRA TTC13 CDS1 PSMB3 SEL1L3 MAN2A2 EMILIN1 B4GAT1 TRAPPC3 PFDN4 TUBA4A SENP3 GHRHR TMEM156 MKI67 SLC6A6 SMIM2 PTBP3 CPT1C ADAR PEX12 DNPEP LAMP3 WDR5 TMEM18 EDN2 DNAJC17 PLAAT4 PKD1L1 ZBTB45 DNAJB6 CIITA PLD2 NRBP2 SEPSECS IPO11 MPST IDE AIDA AGPAT3 NINL EML3 LYN TMEM139 NEDD8 RAB43 PTPN23 CARD16 STRN UBC DTYMK MRPL12 VAX2 HACL1 TSPAN14 AAMP TTC19 SRPK3 C3orf52 IFT20 ATMIN LPCAT4 ZC3H8 BNIP1 CTDSPL ECM1 LMLN RPL15 ZNF658 ERAP1 OAF SRPX2 INTS4 NFE2L3 TRAF3IP3 ZNF764 KIF11 ZDHHC18 CERS2 KPNA1 RGS3 SIN3A TJP2 RSU1 TMEM102 CLU DDX1 NT5DC3 PER1 CANX EIF2B3 SERPINA5 ANO10 TMED3 SLC43A1 BEST1 SUPT6H PIAS1 GART ZNF552 PRSS8 KLF12 SF3B2 KLHL2 LAP3 PPP1R10 FARSA CASP8AP2 KATNB1 HSPB9 SENP2 FAM228B ATP13A4 CTDSPL2 PTBP2 LIMA1 SLC15A4 VPS18 NEXN HSH2D NECAP1 AKNAD1 MIX23 SLC25A39 HAPLN3 SPCS1 MTRES1 RAB5C FKTN LHX4 XPR1 LRRC8D ZFYVE19 JMJD8 ZBTB12 BLTP1 TRABD RALGDS GOLGA6L7 POFUT4 SLC44A2 SLC27A4 DLL1 CORO6 TRUB1 MCRIP2 TNFAIP8 ARHGEF39 DHX32 INPP5F NCLN MLPH PAPSS1 ZNF385A CAPN15 HPCAL1 SLC8A2 PRIMPOL MAP2K5 ASIC1 GLI4 MATR3 RGS19 CALD1 ZNF584 METRN SLC9A5 ADNP SEC14L5 SHISA5 PDLIM3 TBATA TRMT9B HLA-DPB1 HIRA PCBD1 NADSYN1 ZFP69 CLDND2 RAPGEF2 PPP3R1 MSL3 LRPAP1 PSMG1 CFAP97 UNC45A CENPF GIPR DBF4 RXRA CRTAP UHRF2 HACD2 SPART SPAST NSD1 MSRB1 WDR36 SLC4A9 BBLN AHNAK PPIP5K2 SLC25A16 TAF5 C1QTNF1 EIF5A ZNF263 MFN2 CYC1 USP45 CDC42EP1 FAM222B SEMA6B ZNF503 SH2D3A NMT2 AGPAT5 PGBD2 ZKSCAN1 IGF1R DYNLL2 EXOSC4 ABHD17C TIMM10 RABEP2 MED13 MTF1 SPATA2L SEMA3G SAC3D1 MTREX RFC2 C11orf24 DPP7 CTSL ASMTL SMARCD2 MOSPD3 PAQR3 ANGEL1 ARAP2 GDNF ALDH9A1 KAZALD1 CYB561A3 RNPEP PABPC1 ARFIP1 FOXJ2 UBE3A LYPLA1 PPP4R1 MAPK3 IDI1 CALML4 CD74 LIN54 ZNF740 DIS3L2 KANSL1 PPP4R3B HEG1 TM9SF3 KRT17 UBE2L6 TAB3 SLC5A11 LIPT2 PTAR1 PRCC B3GALT4 ARSD ELF2 PSTPIP2 ATP11B KAT6B ZZZ3 SFXN2 CCDC88B KLHL14 PIMREG MED22 PHKA1 PIK3R3 PSMD6 NFKBID TOLLIP RNASE11 SIPA1L1 SAG PLAGL1 GLI1 VPS51 RASSF3 IGF2BP2 DDIAS RGS10 TSTD3P GSTO2 ARF1 KCTD13 ZBTB3 MARCHF9 EIF2AK4 WDR43 ARHGEF38 CD14 ASAH1 RND1 CPM UNKL BAIAP3 TMEM131L WWC1 CRAT LRCH1 TRAIP UBP1 NGLY1 TACC2 DTX4 SQSTM1 CCL27 PCDH1 ILDR2 RPP25L SNRPC SMIM14 NAGLU ABCA2 MRPL11 UBA3 SNAPC3 RTF1 CALR3 ZXDA FOXH1 C4orf36 MARCHF2 PSME2 CASKIN2 NOD1 LBR DHX30 EDF1 ZBTB6 PLEKHG6 PDCD10 POLR2B CLMN NTPCR GRK4 GPS2 SDC1 LMTK3 TREX2 ARHGAP45 NFKBIZ CPA5 ZNF510 GZMB BDH1 MRPL38 ETFB GNPTAB CA13 ACOX2 ZNF653 ZSWIM8 PLEKHG4B ATAD1 NMI ADISSP LSM12 NTAQ1 NUDT16L1 AGT SCGB1D2 PTPN12 CEP57L1 ACOX3 PCOLCE2 ARPC1A MARVELD2 NUDT16 KIF1C TRNP1 DNMT3A GARIN2 KL DENND2B IRF7 ADCK1 CENPA SFT2D2 CTSB SLC5A6 FOXO1 CELF5 ARHGAP10 PSMB1 ERMN EEF1D COX18 PKP3 KLHL20 CCDC6 S100P AP1AR TFAP2E INPP5B COG7 SCIMP SLC66A3 BANF1 RYBP SAMD8 MAN1B1 MUC5B SERPINA1 CMTM4 TRIM34 CLN6 TBCD CDSN SMAD5 NAIF1 TGM2 ANAPC4 HSPA4 DLG4 GBA2 OCLN MLF2 MTA3 DPH1 CHN1 STK25 FGFR3 SLC25A11 PPFIBP2 ADCY6 CEACAM21 PLXNC1 BAG4 ANKS1A SH2B3 NAA60 ATG16L2 GIPC1 EAF2 KDM4A TRMT2A TBC1D1 GLRX3 FBXL19 MKRN2 ZNF35 LMNTD2 KCMF1 HID1 CHAC2 C3 ST3GAL2 TLCD1 VTI1A MTHFD2L ARHGAP11B ALAD CASP7 PPP1R37 TCEANC2 FSTL3 RIF1 RFX3 OXR1 RDH5 TMEM63A KCNE3 UVSSA RMDN3 RAB42 HPF1 RIMKLA PACS1 PLEKHG3 EIF2B4 F12 PHAF1 CALM1 HSF2BP CSK LRP1 CAPS2 TECPR1 LAMA1 NCOA1 ZMAT3
Column: Data_Sheet_2.CSV--SYMBOL

Paper: PMC8283001 (part 2 of 2)
